Gene lists read by software from the paper's tables and supplementary files (Rummagene). Names were converted to human gene symbols, whatever the organism studied; row order is not kept.

Genes (10): APP PTGS2 EGFR IGF1R HSP90AB1 SNCA CXCR4 DRD2 ESR1 AKT1
Column: 41440_2024_2068_MOESM1_ESM.docx-0-Gene_symbol

Paper: PMC11879844
